Paper: PMC4870711
Source: Rummagene, which extracts columns of genes from supplementary tables. Genes are given as human symbols even where the study used another organism, and not in the table's order.

Column: ijbsv12p0677.nxml--Gene
Caption: was extracted with Trizol (Invitrogen, Carlsbad, CA) and reversely transcribed to cDNA using an oligo(dT)**1**  Primer sequences for real-time PCR analysisGAPDHMMP2MMP7MMP9MMP13
Genes (5): MMP13 GAPDH MMP7 MMP9 MMP2
